Source: Rummagene, which extracts columns of genes from supplementary tables. Genes are given as human symbols even where the study used another organism, and not in the table's order.

Genes (1578): SAPCD2, NXT2, PALB2, RUMY2, NAP1L2, TACC3, SLC18B1, ZBED8L, SLC30A9, HEATR3, PRC1, TIGD2, PRIM2, COA7, IFIT5, THAP11, TIMM10, TRIM6-TRIM34, PDF, AARS2, POLR2D, FBN2, FAM111B, ORC5, CHRNA5, CXCL6, NARS2, ST3GAL6, ZNG1A, RAD51, RFT1, HSPA8, CIP2A, SLC35G1, CYB5R4, WDR4, NCBP1, ZNF41, AKT1S1, NUDT1, ACAD9, EXOSC3, COMMD4, TIMM8A, VEGFC, SKIC8, MRPL57, NOP58, SRRD, SRSF3, OTUB2, SMARCAD1, SPRTN, FIGNL1, CHTF8, MRS2, TUBB4B, ZBED5, ZNF512B, DHFR, UMPS, ABHD11, KIF11, CENPS, HMGB3, H2AZ1, POLR3B, LRRC40, UQCRQ, LIN52, CHPF2, LSM5, UBE2C, HSPH1, LBR, ENTR1, ZDHHC6, MMACHC, CARS2, TBC1D31, BYSL, NDUFA9, PPP4R4, RFC2, PSMG1, MAP6D1, FAM229B, HHEX, CHORDC1, NDUFAF2, MASTL, TAF2, DCBLD2, CKLF, GUF1, ATAD2, TUBA1C, MRPL39, SPRYD4, TRNT1, MCM9, DLGAP5, EIF4E, PPP6R3, HOMEZ, MICOS13, GSPT1, NETO2, PRMT1, HOXA7, ABCF2, CHKA, MECOM, PSMC2, LRRC45, BLM, EIF2S1, ECT2, MELK, ZNF480, INTS9, SEPHS1, SEMA3A, RPF2, TMEM51, JTB, VBP1, MAK16, SNRPB, SRSF7, OXCT1, CAV1, ESF1, TGS1, PTER, CNPY2, DSN1, IFT70A, POLR1A, LRRC59, TTC12, CSTF2, DCUN1D5, RITA1, ORC6, SEPHS2, SLITRK6, TXNDC5, C5orf34, PLCXD1, MTBP, THAP10, CASP6, PPRC1, BLOC1S6, CENPM, ACAT2, TOMM40L, SACS, CRY1, NOL11, SMIM12, DNAJA1, LYRM2, SLC25A32, ERI2, ATP5MF, EIF2B1, PHTF1, CHID1, SGO2, TMX1, SIGMAR1, OTUD6B, EFNB2, L3MBTL2, PAQR3, FST, HASPIN, BUB1B, TOPBP1, ZZZ3, DBF4B, MTG1, ERI3, MTRR, EIF5AL1, MT-ND4, U2AF2, TOR1A, CA13, HOMER1, PALM2AKAP2, ISCA1, STXBP5, RABEPK, ATIC, ZNF367, TTF2, UTP23, SPTLC3, CASP8AP2, NPM1, HJURP, ADISSP, LLPH, DLAT, NKX1-2, NDUFAF1, RRP12, SLC19A1, LRPPRC, RNF125, AURKAIP1, PKN3, SLC6A15, PGAM5, NDUFB6, MREG, CDC7, CEP152, EPM2AIP1, TMEM69, SMARCA5, TSLIG3B, PMS1, CUL1, MRPL21, SLF1, NAP1L5, HNRNPAB, WRAP53, NIPAL1, TUBA1B, TTC38, TIMM17A, MMP1, HDAC1, CCDC71L, POLR3K, TMEM223, NRGN, FJX1, STAMBPL1, NUDT9, PABIR1, PTGR3, MRPS23, NTMT1, MIX23, ARHGDIA, TOMM5, ITPA, EBNA1BP2, CDKN2C, RAD54L, GEMIN5, RIOX2, CHAC1, MT-ATP6, DNAAF19, DCAF13, CD83, PCGF6, LIPT2, EI24, PNO1, MT-CYB, UBE2G2, PKIA, PPIL1, STX16, EXOSC6, MDH1, WDR73, ZKSCAN5, CPSF2, WDR43, BRIX1, MANEA, CDK2AP1, MCM6, FBL, PSMC3, NOP2, FAIM, ORC3, SUMO3, ABCG2, ETV5, PSPC1, RAD51D, MOCS2, MSH2, APOLD1, MACC1, WDR53, PSMD2, DOHH, SLC25A15, MTMR6, NUP210, MT-ATP8, FANCA, ALYREF, EEF2KMT, MRPL16, ARHGAP18, RIOX1, TTI1, LIG1, SF3B4, STEAP1, C12orf43, SNX27, MRPS7, SKP2, AHSA1, TEFM, TTC27, SLC35C1, SNRPE, XRCC6, SUV39H1, DNMT1, AFG2A, XRCC4, PSMA5, SNRPD1, DDX18, MSRB1, PSMB6, CENPA, DDX52, EEF1AKMT1, SHCBP1, FASTKD2, TRMO, CDK4, UBXN8, FOXRED1, PWP1, RNASEH2C, CACYBP, MYBL1, THNSL1, MT-CO3, KNSTRN, NT5DC2, U2SURP, SPAG5, ATR, EIF1AX, E2F7, WDCP, EEF1E1, TAF4B, OVCA2, PDHB, THADA, PSMB2, EXOSC9, EID2, USP40, DCLRE1A, DCTPP1, NUP37, TK1, CXCL1, SNRPD3, ACADM, ACOT2, COQ2, PRDX3, VRK1, RANBP6, UTP3, UROS, AIFM1, RTEL1, ARL6, POLA2, PLPP6, TIGAR, FANCB, IKBKE, RPE65, PSMA3, FANCF, MRPL47, CDCA8, HELLS, TARS1, TRAF5, RWDD2B, CDC45, TXLNG, METTL1, VMA22, TERF2, FKBP11, CEP55, HSPA14, IFI35, FARSB, PUS7L, EPRS1, RPL26L1, MFN1, HSPD1, DFFA, HSPE1, SFR1, PHB1, PSMD5, ATPSCKMT, EID1, RAB23, TIMCC, SPAG1, CCDC138, CCAR1, NUDCD1, CSE1L, PKMYT1, TWIST2, TIPIN, KPTN, URB2, ZNHIT2, AEN, DNAJC9, ANLN, MMS22L, NUP54, KRCC1, PDSS1, CCT4, RIDA, RNF26, RRN3, PITRM1, QTRT1, ACOT9, OIP5, RAD18, CEP76, BUB1, SLC39A8, EIF4G2, TRMT6, NDUFS5, TBP, MRPS15, ATAD3A, UTP14A, SMPDL3B, CEP78, TTPAL, POMP, CENPF, SLC39A3, MRPL51, ERI1, MRPS17, ABCB8, MED27, TMEM177, ANP32E, WDR76, HNRNPA2B1, EFTUD2, CHMP6, RFXAP, TPCN2, CWF19L1, FAM216A, WDR36, COQ7, CAD, BIRC5, HYLS1, ZNF473, RPGRIP1L, PPP2R1B, ELOVL6, MRM2, NCAPD3, COTL1, FKBP3, GMFB, TM2D2, NCAPG2, IL7R, CCDC77, ATG4C, PARPBP, RBM23, NUFIP1, PRIMPOL, DUT, CYCS, CMSS1, SAMD9, TFAM, SRR, TBL3, TRMT10C, COASY, IFRD2, TRIP13, TPX2, SLIRP, DBR1, AURKA, AIMP2, TBC1D4, UGT8, PHF5A, PCNA, CENPH, SKA3, MCM7, DKK3, MRPL13, PTPMT1, POLR1G, NIPSNAP3A, KIF15, DIMT1, MTX1, MRPL27, CTNNAL1, POFUT1, LAMP3, CHUK, COQ3, FDPS, C4orf46, TMEM237, AASDHPPT, DNAAF10, CENPN, CISD1, RXYLT1, PRKACB, SUB1, XPO1, C1orf216, CALB2, RAD54B, MCM5, USP16, ZNG1B, POLR3G, TP53, SMPD4, PEX12, ISOC2, YWHAH, UBE2S, SFMBT1, TELO2, NUP93, NHP2, UGT1A3, MRTO4, ABCA1, POGLUT3, STEEP1, CEP83, ENDOG, G6PC3, FEN1, BRMS1L, ENOSF1, WDR62, GNL3, PTMA, PSMA1, PRADC1, NUP88, CORO1A, POLE4, THAP7, NSMCE4A, NIP7, DNAAF2, LYRM7, SEH1L, OSGEPL1, RFC3, FIRRM, CHTF18, DLD, MRPL1, FANCL, MRPL11, MRPL35, NOLC1, INIP, POLA1, RCC1L, NOP56, PGBD1, TUBGCP3, SEMA3D, ZNF747, WBP4, RNASEH2A, FASTKD3, PUS7, TWNK, METAP2, TXNL4A, NDUFAF4, WDR89, TXN, NUDT15, NUF2, TFIP11, MRPS28, OGFOD1, MPV17L2, NOC2L, BOP1, TMEM201, TEDC1, UTP6, SHQ1, ANKEF1, B4GALT6, CHAF1A, PRMT9, XRCC2, AP5M1, XTBD1, CHRAC1, TRMT2A, CCNE2, SLC35B4, LBHD1, MARS1, RTKN2, DSCC1, LTV1, MAGOHB, HSP90AA1, NUCLEOLIN, RMI1, GART, GAS2L3, LMNB1, ACTR3B, GNL3L, TMEM186, MDN1, ELAC2, ADAT1, ATOX1, ROR1, GPAM, HDHD5, TRAIP, LANCL2, USP14, HNRNPC, ACTL6A, GTF2A1, HSP90AB1, NBN, TMA16, CCNF, EXOSC5, EEF1AKMT4, GTPBP10, GCFC2, MRPL18, ZW10, EZH2, NUP155, KIF4A, GTPBP4, KIF20B, MRPS18C, POLDIP2, EXOSC4, NOL8, TACO1, CENPE, HGH1, DDX39A, WDR5, NCLN, LYRM1, CKS1B, SCO1, C11orf24, MAGOH, PSAT1, PSMA2, CTPS1, GNG11, RPL7L1, BCL2L12, SOAT1, TMEM147, BRCC3, TTK, PRKAR1A, CDCA2, MARS2, TRIM28, NSL1, MRPS9, SAMM50, SNRNP25, RACGAP1, MRPL15, LRR1, FAH, PPIH, ADI1, DKK1, DDIAS, ELP6, UBE2V1, RBM14, RDH14, HAUS7, NSUN2, SRFBP1, JMJD4, YEATS4, CDC42EP2, COPS3, POLR2L, UTP18, PCLAF, C2orf42, CCDC18, CCDC71, TRA2B, CCL2, NUP35, GPR143, PMM2, DROSHA, RPUSD1, NDC1, NHLRC1, METAP1D, HNRNPA1L2, C6orf120, CEP72, FDXACB1, PJA1, MAB21L1, BORA, VGLL2, NUP160, DEPDC1B, SLCO2A1, MCCC2, SAYSD1, CHEK1, GTSE1, ANKRD16, CSTF3, TRUB1, HMGN2, ATP13A3, BZW2, MT-ND2, MPHOSPH6, ATP5PO, POP7, CCT5, DHX37, TFPI2, MKI67, PGP, HDHD2, SAMHD1, GLYR1, RLIG1, CENPU, ABCD3, INO80, CIT, C1orf74, ARHGDIB, DMAC1, APOO, PAICS, NEMP2, ZBED8, WDR18, PSPH, GINS1, FUS, DDX49, TMEM185B, TCP1, SH2B3, AFG2B, ZFP69, USP13, FANCD2, UBLCP1, FH, AP1AR, DIAPH3, PRMT3, ACTRT3, RFWD3, TIMMDC1, THRAP3, CKS2, DNAJC11, RBM8A, MRM1, CCNB1, SEC23IP, FANCM, FOXRED2, WDR75, CENPO, WDR77, PAK1IP1, GADD45GIP1, NSUN6, RIBC2, MNS1, POLR2F, PSKH1, RIOK1, RPP14, TMPO, DUS3L, CENPQ, USP10, NOL10, APRT, STOML2, FAM241A, KIF2C, DUS2, CYB5A, VDAC3, SLC26A2, SACK1D, ASB2, BCCIP, SFPQ, CHAF1B, UBIAD1, NT5E, GPATCH4, RRP9, DHFR2, HLTF, BCDIN3D, SLC35F6, PIF1, NDUFAF8, FUT8, CUL4A, MRPL23, MLH1, CMPK2, GEN1, DHX9, SLC25A13, TUBG1, NUDC, FANCI, MCM4, ZNF572, RAB8A, RAB7B, FASTKD1, NDUFAB1, NAF1, ZNG1F, RBM45, MTERF1, TOE1, TSLIG1, TOMM40, CDCA5, ADSL, CENPK, L3HYPDH, MEPCE, QNG1, PIGM, PARP8, SRM, BRCA1, MTERF2, GALNT5, SRSF2, DCPH1, SRSF8, AURKB, NAAA, RRP7A, FAM81A, PUS1, RCCD1, CDK1, ITGB3BP, PAPOLA, GINS4, NARS1, SERPINB8, RUVBL2, ARSB, EIF2S2, TMEM14B, RPA2, DZIP3, POP1, MRPL3, FOXM1, PRKAR1B, ADAT3, DOLK, NXF1, TSNAX, KLHL13, ZMPSTE24, UQCRFS1, PRIM1, SNX4, AMD1, SRBD1, SLC16A9, NOC3L, TAF6L, MTPAP, CDCA7, IER3, TRMT13, GAR1, THOC3, TMX3, SNX10, CASP8, DDX31, MTCP1, CFL2, MTCH2, INTS14, MCMBP, E2F8, NAA15, ERH, BMS1, ABCE1, LCMT2, ERCC6L, PRMT7, SLC12A2, GCDH, TAF1A, WASHC4, HACL1, ORC1, RPL39L, BCS1L, CENPI, SSBP1, YAE1, XRCC5, PNPO, RUVBL1, ATP11C, CHLSN, UBE2T, TONSL, RUFY1, RRS1, GPRC5B, CCT6A, ZNF593, FAM174C, POLR1F, PRPF38A, INTS5, KIF18B, GRPEL1, CPAP, LRRCC1, C9orf40, BCLAF1P2, MYCBP, MTFMT, TOP2B, ALG6, TRMT61A, TMEM267, NEK2, CDCA4, ANAPC7, ZSWIM3, POLR3H, SLC25A10, IFIT1, ZGRF1, WDR74, SLC30A6, UTP25, GLMN, UTP4, NDUFA5, DNAJC8, GMEB1, NASP, IFT56, CEP128, NCAPG, MED21, DTD2, RRP36, NIPA2, MRPL4, FOSL1, ZNF140, WDR5B, NDC80, STMN1, NIF3L1, LSM3, PSMD3, SLC35D4, RPIA, NCAPH2, HTATSF1, POC1A, AK2, KATNB1, TUBGCP5, MCM2, DYNC2I2, TRMT2B, KIFBP, PRPF19, DKC1, POGLUT1, SMAP2, TRAP1, NOP16, DDX10, CDC20, LAP3, XRCC3, PSMD13, SSB, PTTG1, ODC1, CDC123, PRMT6, MCM8, MT-CO2, CDCA3, CFAP298, LRCH3, HPS6, POLR2G, FADD, NUP62, DDX56, PFN1, CCDC15, NABP1, TIMM23, MRPL20, SLC25A19, ME2, SUV39H2, COPRS, PPAT, ESCO2, POLR2H, NAE1, EMG1, DTYMK, PTHLH, MT-ND1, ALPP, MZT1, CENPW, PDCL3, THOC1, CTR9, RPA3, MOCOS, ZNF22, BRI3BP, SPC24, BRIP1, TRUB2, PIK3R4, H3C8, RASSF9, LEO1, PYCR3, IFT88, TFB2M, PSMD1, DDX1, HDDC2, MED17, TIMM50, EOGT, ATAD5, ARMC6, KIF24, VAPB, SHLD2, HOXA2, DTL, PEX3, SNRPF, WDHD1, DCPS, METTL18, GINS3, SMYD5, GTF2H2C, TIMM13, CEP295, SLBP, UBXN2A, NADK, TFDP1, PMF1, ZNF614, UTP15, RBM12, FTSJ3, DEPDC1, NOP14, FZD8, TANGO6, TUBE1, MESD, EIF3B, TMEM70, GNA12, COXFA4, DDX43, CCNA2, RTN4IP1, ALDH18A1, NFKB1, E2F4, CPSF6, SENP3, FXN, PLK1, NOL6, KIF14, DHRSX, SNRPC, MYBL2, SF3A3, RANBP1, MRPL50, POP4, ALG1, CDC25A, PRPF4, CPSF3, TMEM203, HNRNPD, DMAC2L, SOD1, ZWINT, HMBS, DCLRE1B, IMP3, RRM1, EXOSC2, EIF4G1, GNG10, GSTCD, NCAPH, POLR1C, SLC36A4, SPC25, PES1, CCT2, SUPT16H, TOP2A, POP5, ACTB, CENPV, POLE3, LAS1L, AMER1, TAF5, RCC1, MYBBP1A, NDUFAF6, ALDH1B1, RRP15, NCOA5, CD320, GTF2H3, LSG1, ZWILCH, UHRF1, DPY19L1, WDR12, SCLT1, HAT1, ATP6V1C1, RIOK2, TMCO1, RIGI, CYRIB, MRPL12, KLHL23, COA4, SIRAL1, PSMB3, THOP1, B3GALT6, C5, MTAP, GEMIN7, PSMD14, CHAC2, NAT10, MRPL24, SRSF10, DGCR8, MISO1, SLC25A33, RPUSD2, SLC7A11, SNRPG, PNPT1, NEIL3, RUMY3, KNL1, HNRNPM, CLSPN, PRDX4, RAD51C, NDUFB2, TYW2, MCM10, ESPL1, SRRT, HAUS5, LIAT1, ING3, TYMS, ABCB10, CCDC86, CRNKL1, FASTKD5, EIF2B3, KIF18A, CYC1, CLPB, MT-ND3, CCT8, MTHFD1, FAM20C, BRCA2, SETSIP, RRP1, MLKL, OLFM4, ENOX2, TGFBRAP1, SCFD2, IMP4, CIAO2A, SLC38A6, CHML, ADCK1, PRELID1, GEMIN6, SLC9B2, UBASH3B, THAP12, NMNAT1, USP1, IPO4, HSPA9, CLP1, MED7, ITGAE, DNAJC30, FPGT, SDAD1, TSR1, PYROXD1, TIMELESS, GPAA1, THEM4, PI4K2B, FAM120C, PTGER2, IL20RA, HMGN5, EIF5A, CDC25C, CDC6, PUM3, ANAPC4, C1QBP, EXO1, PDE12, TUBA1A, FECH, AUNIP, JMJD8, AP2S1, MSTO1, ZNHIT6, ACAT1, KIAA0586, MTFR2, PA2G4, STIL, GTF2H1, IPO5, SLC5A6, UTP14C, E2F1, ZNF354C, LDHB, CCNB2, SLC43A3, ANAPC5, SAAL1, PABPC4L, SHLD3, WDR35, PARK7, PPIF, KNTC1, MCAT, ZNF888, PINX1, ARHGEF39, NDUFA8, PCCB, POLE, SASS6, UCK2, PLK4, JPH1, PARP1, TFAP4, RUNX1, GARS1, GLO1, H2AX, RAN, MRM3, ATP5MC1, GCLM, FGF2, C7orf25, ALKBH8, DEMA1, BCAS2, HSD17B10, HEATR1, RAD51AP1, DPH2, NXPE3, GEMIN4, MRPS11, UBE2N, SUPV3L1, NCAPD2, MAD2L1, EED, KPNA2, WRN, MOCS3, ISOC1, SFXN1, OASL, NEK4, PXMP2, BAG2, TMEM64, ANAPC1, DCTN5, MAT2A, PWP2, RBM19, NDUFS6, PSMB1, DNAJA3, TSFM, SGO1, HSPA4L, ANGEL2, ATRIP, ILF3, HARBI1, ZC3HC1, URB1, PBDC1, DDX46, DOCK11, SFXN4, GALNT4, RUMY4, HAUS8, COG2, TROAP, SLC35B3, SMC4, SORD, POLR2K, RBM15B, CEP162, RFC4, SRSF6, RFLNB, GPN3, TDP1, CLCF1, CHST14, MTRES1, PTRH2, RECQL4, TOMM22, TSTD2, EXOC6, RPP40, PSMD12, WDR3, ZNF189, IWS1, PIMREG, SMC2, CCT3, TIMM21, PAXIP1, HELQ, U2AF1, TXNDC9, ERAL1, LYAR, SDR42E1, CKAP2L, HMMR, IARS1, GTF3C6, PAGR1, HAUS6, PPAN, NDUFC2, MRPS16, TEDC2, CROT, FERRY3, KNOP1, DDAH1, ALG8, OSGEP, LMNB2, NAA20, ARMC1, UXS1, PSME3, TSLIG3A, GPSM2, MCM3, SYK, NPM3, GMNN, FBXO5, GINS2, NR2F1, ERCC6L2, ASPM, POLR1B, KIFC1, AIRIM, IPO11, ENOPH1, SSRP1, SF1, CENPL, POLD3, PIH1D1, PFAS, FGFRL1, PPP2CA, GSTO1, CTU2, ELAC1, CALD1, HAUS1, POLQ, TASOR, ZBTB2, NAA50, DARS2, DNA2, POLE2, VPS33A, DPH1, GFM1, UTP11, FAM169A, KIF20A, NME1, HSPBP1, STARD7, PSMC5, ATP5MC3, RRM2, TEX30, CDC27, BCAT1, TTC4, MPHOSPH10, GPAT3, FOXL2, CSTF2T, UTP20, PBK, H2AZ2, SNRNP40, CDKN3, SLC35D1, JMJD7, ZC3H4, DDX28, KIF23, NUP107, HMGB1, SLC25A17, IFNAR1, COMMD5, GOLT1B, ASNSD1, CYREN, CCT7, ZNF511, E2F3, SIVA1, UBA2, SPDL1, GRWD1, EIPR1, TOMM34, PPA2, RMI2, TRMT61B, MBD3, SVIP, MIPEP, UBR7, ILF2, MBLAC2, RBL1, DDX19A, MICOS10, LXN, DDX21, MRPL36, KRR1
Column: medi-102-e36119-s004.xls-all_counts_ISO_vs_H_edgeR_diffe-gene_name

Genes (8): SPRR1B, ESCO2, KRT16, SPRR1A, KDM6B, IPO4, CHAC2, MCM10
Column: medi-102-e36119.nxml--Name_of_mRNA
Caption: down-regulated genes for qRT-PCR validation and the gene prime sequences are shown in Table **1**  Real time RT-PCR primers used for quantification of mRNAKDM6BKRT16SPRR1ASPRR1BCHAC2ESCO2MCM10IPO4

Paper: PMC10681389 (part 2 of 2)
